Gene lists read by software from the paper's tables and supplementary files (Rummagene). Names were converted to human gene symbols, whatever the organism studied; row order is not kept.

Genes (41): ADARB2, SART3, DGCR8, SEPTIN5, CLIP1, DRC10, MLEC, ADORA2A, ZDHHC8, FICD, TBC1D10A, ORAI1, TMEM119, SPECC1L, KNTC1, CMKLR1, CFAP251, LHX5, DDX54, SLC7A4, SNAP29, GAS2L1, PLBD2, PUS1, SDF2L1, ACAD10, HIRA, GOLGA3, TRMT2A, KDM2B, DTX1, FBRSL1, SNU13, CIT, SMTN, B3GNT4, EP400, LRRC43, BCR, FBXW7, MLXIP
Column: 2107.nxml--Gene_Symbol; supp_g3.114.014084_TableS1.xls-Φύλλο1-Gene_Symbol
Caption: EF1a, which was used for normalization of the gene dosages in the qPCR analyses (**Table 1**)  Relative gene dosage ratios between sexes of Anolis carolinensis revealed by quantitative polymerase chain reactionEF1aFBXW7NHP2L1ADARB2ACAD10CMKLR1SNAP29SDF2L1HIRASEPT5MLECTBC1D10ACITDTX1DDX54IQCDPLBD2LHX5PUS1EP400FBRSL1GOLGA3ZDHHC8TRMT2ADGCR8GAS2L1SMTNSLC7A4B3GNT4CLIP1KNTC1KDM2BORAI1WDR66LRRC43MLXIPFICDSART3TMEM119BCRSPECC1LADORA2A

Paper: PMC4232536
